Source: Rummagene, which extracts columns of genes from supplementary tables. Genes are given as human symbols even where the study used another organism, and not in the table's order.

Genes (22): ADGRG2, ADM, AGRP, ANGPTL1, CCL16, CCL17, CCL3, FGF21, HAO1, HAVCR1, IGFBP1, IGFBP2, IL6, LEP, MMP7, PON3, RARRES2, SPON2, TFF3, THBS2, TNFRSF1B, VCAN
Column: 00321-2022.nxml--Unnamed_1
Caption: addition, five proteins became significantly associated with FVC only after exclusion of these individuals (**table 5**)  Sensitivity analysis in EpiHealthLEPPON3FAB4IL-6IGFBP2IL-1RARAGEAGRPFGF21KIM1RARRES2HAOX1CCL16IGFBP1PAItPAGHCCL17CCL3MMP7ADGRG2THBS2SPON2ADMANGPTL1TNFR2VCANTFF3LDLreceptor

Paper: PMC10052712
